Source: Rummagene, which extracts columns of genes from supplementary tables. Genes are given as human symbols even where the study used another organism, and not in the table's order.

Genes (21): IL4, CXCL10, VEGFA, CCL27, IL7, IL5, IL18, HGF, CXCL9, IL17A, IL9, TNFSF10, IL13, IL6, CD40LG, KITLG, CRP, MIF, IL1RN, CXCL1, IL10
Column: IMCB-103-648-s001.xlsx-Supplementary_table_2_-_UC-Supplementary_table_2_Association_results_for_serum_protein_analytes_UC_subset_of_patients; IMCB-103-648-s001.xlsx-Supplementary_table_2_-_CD-Supplementary_table_2_Association_results_for_serum_protein_analytes_CD_subset_of_patients; IMCB-103-648-s001.xlsx-Supplementary_table_2_-_IBD-Supplementary_table_2_Association_results_for_serum_protein_analytes_IBD_patients

Genes (8): CXCL1, CXCL9, CXCL10, CCL3, CCL11, CCL4, CXCL12, CXCL8
Column: IMCB-103-648-s001.xlsx-Supplementary_table_2_-_UC-Unnamed_1; IMCB-103-648-s001.xlsx-Supplementary_table_2_-_CD-Unnamed_1; IMCB-103-648-s001.xlsx-Supplementary_table_2_-_IBD-Unnamed_1

Paper: PMC12354290
